Gene lists read by software from the paper's tables and supplementary files (Rummagene). Names were converted to human gene symbols, whatever the organism studied; row order is not kept.

Genes (6): BAG4, BAG5, DNAJA1, KRI1, PATL1, PRPF19
Column: pnas.202314781.nxml-Table_1-Unnamed_0

Genes (13): AHI1, ALS2CL, BOLL, CFAP53, CGN, CLCN3, DAZ3, PARS2, PCLO, PDE10A, RBMY1F, TRAPPC14, ZBTB20
Column: pnas.2314781120.sapp.pdf-0-Gene_name

Paper: PMC10636303
